Paper: PMC11372343
Gene lists read by software from the paper's tables and supplementary files (Rummagene). Names were converted to human gene symbols, whatever the organism studied; row order is not kept.

Column: crc-24-0352_supplementary_table_s2_suppst2.xlsx-Supplementary_Table_S2-Unnamed_1
Genes (311): TP53, MAPK1, IGF2, SDHB, SDC4, DOT1L, CDH1, MDM2, NTRK3, BCOR, SMAD4, MAP3K13, ASXL1, ERBB2, PARP1, BRD4, TYRO3, FGFR3, RAD21, PIK3R2, IRF2, RAD51, MYD88, CYP17A1, ARFRP1, NFE2L2, CHEK1, PPP2R2A, MSH3, KDR, HGF, RSPO2, SOX2, PPARG, ID3, KEL, CCND2, TNFRSF14, IDH1, FGF23, BTK, FLT1, VEGFA, CALR, ALK, CD79A, FBXW7, MCL1, SLC34A2, IKBKE, FLCN, DIS3, ATRX, FGF12, ETV5, PIK3C2B, TBX3, BTG1, LTK, FGF4, CD79B, TEK, TIPARP, MAP2K1, KRAS, GNA13, ARAF, CD70, NOTCH3, AKT2, KDM6A, PIK3C2G, CD22, ESR1, PTPRO, PTPN11, ROS1, MSH2, BCORL1, BCR, VHL, KEAP1, RAD54L, CDKN2B, NTRK2, SMARCA4, PDK1, FIP1L1, AKT3, RET, FAS, MED12, FGF14, AXL, FGF6, ATM, REL, CTCF, CUL3, IRS2, CDKN1A, EP300, SOX9, FLT3, KDM5C, PTCH1, ETV6, NF2, NBN, IKZF1, AXIN1, MERTK, ERCC4, MEF2B, IRF4, BRCA1, NUTM1, CDK8, TET2, TSC1, MAP3K1, BARD1, BAP1, TNFAIP3, FGFR4, SMARCB1, CTNNB1, MYB, ATR, RB1, NF1, CDC73, EPHA3, ARID1A, HRAS, FANCC, MTAP, MYC, CDKN2A, PMS2, PDCD1, EGFR, TSC2, SPOP, MEN1, EED, NT5C2, IDH2, PBRM1, JAK2, PRKCI, GRM3, CCND1, JAK3, MST1R, PARP2, BRAF, FH, KIT, KDM5A, HDAC1, FANCL, HNF1A, CBFB, JAK1, BRIP1, CASP8, MTOR, ETV4, CD274, NTRK1, ERBB3, CHEK2, RICTOR, WT1, CEBPA, CCNE1, MET, CCND3, APC, GABRA6, FUBP1, MPL, BCL2, AR, P2RY8, SDHC, MSH6, PTEN, ERBB4, TGFBR2, ABL1, QKI, STAT3, CDK6, SMO, STAG2, MDM4, INPP4B, BCL2L2, MLH1, NOTCH1, FANCG, CIC, PALB2, FGFR2, PIK3CB, DDR1, TMPRSS2, NPM1, PRDM1, PDGFRB, RBM10, KLHL6, EMSY, DAXX, POLD1, GNAQ, XPO1, CBL, MAF, CDK12, PIK3R1, GATA4, TERT, RAC1, IGF1R, RNF43, ALOX12B, GSK3B, FGF19, GATA6, CARD11, NFKBIA, RAF1, SGK1, SETD2, CSF3R, SF3B1, CREBBP, ACVR1B, AKT1, CD74, FGF10, GATA3, AURKA, PRKAR1A, RAD52, RPTOR, PDGFRA, SYK, CDKN1B, CDKN2C, SNCAIP, EPHB4, GNAS, EWSR1, SRC, EPHB1, ZNF217, MITF, DDR2, FANCA, PAX5, MUTYH, ZNF703, RARA, POLE, ERRFI1, PPP2R1A, FOXL2, SUFU, FGFR1, MKNK1, JUN, PIK3CA, MAP2K4, CSF1R, CDK4, EZH2, SPEN, NOTCH2, SDHA, LYN, BCL6, RAD51B, CXCR4, SMAD2, SDHD, FGF3, RAD51C, ERG, NKX2-1, PIM1, BTG2, PARP3, EZR, SOCS1, CRKL, AURKB, GNA11, HSD3B1, DNMT3A, BCL2L1, CUL4A, MYCN, BRCA2, MAP2K2, STK11, CTNNA1, RAD51D

Column: crc-24-0352_supplementary_table_s4_suppst4.xlsx-Supplementary_Table_S4-Unnamed_1
Genes (107): MKNK1, MYCN, CCND1, MPL, RICTOR, VHL, RB1, CDK8, CDK12, FBXW7, BCL6, CDKN2A, CCND3, POLD1, KLHL6, MAP3K13, ERBB4, PPP2R1A, CBFB, KEAP1, HGF, PDK1, BRIP1, NF2, FUBP1, TBX3, RARA, LYN, CDK6, BCL2L2, MDM2, CD79A, PTEN, PIM1, MTOR, BRD4, HSD3B1, CDC73, ACVR1B, STK11, GNAS, NOTCH2, MERTK, RAD52, SDHA, MYC, ZNF217, PRKCI, FGF3, GATA3, CDH1, ASXL1, DDR2, NSD3, CRKL, NBN, RAD21, RAD51B, CCNE1, KDM6A, AKT2, NF1, FGFR1, CD79B, PRDM1, GNA13, NTRK1, RET, CTCF, MCL1, EED, ERBB2, GRM3, SDHC, FGF4, ERG, TEK, MTAP, CDKN2B, FGF10, CD22, FGF19, NKX2-1, PPARG, STAT3, EPHB4, BAP1, CDK4, NFKBIA, IKZF1, NOTCH3, TP53, CIC, RAF1, NTRK3, ATM, ZNF703, CEBPA, KRAS, MAPK1, AXL, PRKAR1A, EGFR, MYCL, BCL2L1, NFE2L2, EPHA3
